Gene lists read by software from the paper's tables and supplementary files (Rummagene). Names were converted to human gene symbols, whatever the organism studied; row order is not kept.

Genes (12): ATP6V0A4, CHRM4, IL12RB2, INPP5K, MXRA5, MYC, NPIPB11, NPIPB4, PCDHGA3, PKP2, RPTN, SLC6A18
Column: bcd-22-0007_table_s6_suppst6.xlsx-C_Mut_Pat_2-Gene_Hugo
Caption: Table S6 contains clinical parameters and sequencing results of human DLBCL samples  Click here for additional data file

Genes (486): ABCC1, ABCC10, ABCD1, ABHD16A, ABRA, ACAD10, ACE2, ACIN1, ACKR3, ACTR8, ADAM23, ADAMTS9, ADCY2, ADCYAP1R1, ADGRB3, ADGRE3, ADGRV1, ADO, AGAP4, AGBL4, AGGF1, AHI1, AHR, AKR1A1, AMOT, ANKFN1, ANKRD10, ANKRD11, ANKS1A, ANO5, ARFGEF2, ARHGAP12, ARHGAP21, ARHGEF17, ARID1B, ARIH1, ARMCX1, ARPC1B, ASTL, ATAD5, ATR, ATXN3L, AXDND1, AXIN2, B3GNT4, BBS4, BCAR3, BLTP1, BOD1L1, BRCA2, BRD2, BTBD10, C10orf71, C1QTNF2, CACNA1B, CARD10, CASKIN2, CASP8, CASP8AP2, CC2D1B, CCDC136, CCDC167, CCDC175, CCDC66, CD200R1L, CD276, CD55, CD93, CDC25B, CDC42BPA, CDH11, CDH18, CDH4, CDHR1, CDK6, CEACAM21, CEBPZ, CEMIP, CEP250, CFAP90, CHCT1, CHD1, CHD9, CHDH, CHMP4C, CHST6, CISH, CLCN4, CLDN34, CNOT7, CNTN5, COL15A1, COL17A1, COL5A3, COL6A1, COL6A6, COX8C, CPAMD8, CPSF4, CPT1C, CPXM2, CSMD2, CTAG2, CTU1, CTU2, CYB5R3, CYP2A7, CYP2C8, DAPK1, DDX60, DENND2C, DGKZ, DHX58, DIDO1, DLEC1, DMD, DMKN, DNAH14, DNAH5, DNASE1L2, DNHD1, DNTT, DPEP2, DRC1, DRP2, DUOX1, EBLN2, ECI2, EDN3, EFNB1, EFS, EGR4, EIF4B, EML2, ENDOU, ENOX1, ENPP2, EOMES, EPHA4, ERC1, ERC2, ERCC6, ERMAP, EXOC2, FAM131C, FAM135A, FAM47A, FAM90A1, FAR1, FBLN7, FBXL8, FBXO2, FERD3L, FLCN, FLNA, FLNC, FMN1, FNIP2, FOLR1, FOXC1, FOXM1, FOXP1, FYCO1, GAA, GABRE, GAL3ST3, GBP3, GCC2, GET1-SH3BGR, GFRA4, GOLGA2, GOLGA8H, GOLGA8J, GPR150, GPR162, GPRIN3, GRIN3B, GSE1, GSN, GTF3C1, H2AC6, HAL, HAO1, HECW1, HELB, HENMT1, HIPK1, HLA-A, HLA-DRB5, HLA-E, HNRNPCL1, HOXD8, HS3ST2, HSP90B1, HSPA12B, HTT, HUS1B, IFRD2, IGSF22, IREB2, IRF2BP2, ITGB5, JADE3, JCAD, KANK3, KAT6B, KCNA1, KIF1C, KIF20B, KIF26A, KIF2A, KLHL42, KNDC1, KNL1, KRIT1, KRT78, KRTAP17-1, KRTAP29-1, KRTAP5-1, L2HGDH, LAMP2, LAPTM5, LARS2, LBX2, LGALS13, LIFR, LMAN2L, LOXHD1, LRP4, LRRC24, MAB21L1, MAGEC2, MAN2A1, MAN2C1, MATR3, MC1R, MCAT, MCPH1, MEP1A, MGAT3, MIA2, MLLT6, MPDZ, MPPE1, MRGPRX1, MRPS7, MRTFB, MS4A10, MSH3, MSH4, MSS51, MTBP, MTHFD1, MTOR, MUC12, MUC16, MUC19, MUC20, MUC4, MYCT1, MYH7, MYO10, MYO15A, MYO1G, NAV3, NBPF1, NBPF10, NBPF9, NBR1, NCOR2, NCR3LG1, NEB, NEFL, NFKBIE, NIBAN1, NMD3, NOD2, NPHP1, NUP155, NUTM2A, NUTM2B, OBSCN, ODC1, OGT, OPA1, OR13A1, OR13C2, OR13C5, OR2J2, OR51A4, OR6K3, OR8B8, OSGIN1, P3H1, PAQR3, PCARE, PCDH10, PDE4DIP, PDF, PDZD9, PEBP4, PEG3, PGLYRP4, PHC3, PHTF1, PIEZO1, PIGQ, PIGZ, PIK3C2G, PILRB, PKN2, PLA2G6, PLCXD1, PLEK2, PLEKHG4B, PLEKHG6, PLEKHH1, PLEKHJ1, PLEKHM1, PLG, PLXDC1, PLXNB3, PNCK, PNPLA6, POLI, POLL, POLN, PON3, POP1, POTEH, POTEI, PP2D1, PPAN-P2RY11, PPARGC1A, PPFIBP2, PPIAL4E, PPP1R12A, PPP1R26, PPP2R2B, PPT2, PRDM1, PRMT6, PROM1, PRRC2A, PSEN1, PSG2, PTGFRN, PTPN14, PUM3, PWWP2B, PXDNL, RAB28, RAMP3, RAPGEF1, RAPGEF3, RBBP5, RBM12, RBM4B, RECQL4, RFESD, RGS16, RGS22, RIPOR2, RLF, RNH1, ROBO3, ROCK1, RP1L1, RPGRIP1, RTKN2, RTN4, RYR1, RYR2, SACK1E, SACS, SASH1, SBNO1, SBNO2, SDK1, SGSM1, SIAH2, SLA, SLC25A30, SLC34A2, SLC44A4, SLC4A11, SLC5A11, SLC6A16, SMC3, SNAPC5, SOX11, SOX4, SP7, SPACDR, SPATA1, SPATA21, SPATA31C1, SPC24, SPEN, SPIRE2, SPMIP6, SPTB, SPTY2D1, SREBF1, SRL, STAT3, STPG4, STT3A, SULT1C3, SV2B, SYCP1, SYNE3, SYNJ1, TAS2R43, TAS2R8, TASOR2, TBR1, TBX15, TENM3, TIMELESS, TK2, TLCD2, TLCD3A, TLE6, TLR10, TMCO4, TMEM102, TMEM121, TMEM178A, TMEM214, TMEM229A, TMEM231, TMEM260, TMEM269, TMPRSS3, TOE1, TPBGL, TPCN2, TPRX1, TRIM24, TRIM37, TRIM51, TRIM59, TRMT9B, TRMU, TRPC7, TRPV6, TSC22D4, TSNAXIP1, TSPYL1, TTC38, TXNDC2, TXNL4A, UBE4A, UHRF1, UNK, USH1C, USO1, VASN, VGLL4, VIL1, VPS13B, VWDE, WDFY3, WDR24, WDR70, WIPI1, ZAP70, ZBTB34, ZFP28, ZFP36L1, ZFP64, ZHX2, ZHX3, ZNF25, ZNF256, ZNF283, ZNF318, ZNF462, ZNF469, ZNF524, ZNF534, ZNF579, ZNF598, ZNF638, ZNF880
Column: bcd-22-0007_table_s6_suppst6.xlsx-D_Mut_Pat_3-Gene_Hugo
Caption: Table S6 contains clinical parameters and sequencing results of human DLBCL samples  Click here for additional data file

Genes (741): A1BG, AADACL4, ABAT, ABCA13, ABCA2, ABCA3, ABHD1, ACKR4, ACOT2, ACSF2, ACSL5, ACSS1, ACVR1C, ADAM11, ADAM18, ADAM33, ADAP1, ADAT1, ADCK5, ADGRA3, ADGRB3, ADH7, ADIPOQ, ADORA2B, ADRA2B, AFAP1L2, AGAP6, AGL, AGO2, AGRP, AGXT2, AHNAK, AHNAK2, AKAP6, AKAP8, AKAP9, ALCAM, ALDH1L1, ALG5, ALPI, ALPK2, AMBN, AMOT, AMT, ANKIB1, ANKRD11, ANKRD27, AOC3, AP5Z1, APOBEC3B, ARAP2, ARAP3, ARFGAP3, ARHGEF15, ARHGEF37, ARK2C, ASPNAT, ATF7IP, ATG9B, ATP1A2, ATP6V1C2, ATRIP, AVP, BCR, BEST3, BLTP3A, BLTP3B, BMP2, BMP6, BMP7, BOD1L1, BTG2, C16orf96, C1S, C1orf56, CACNA1B, CACNA1E, CACNA1H, CALCB, CAMKV, CAMTA1, CAMTA2, CARS2, CBARP, CCDC73, CCNB3, CCNJL, CD200R1L, CDH17, CDH23, CDH26, CDK13, CDK14, CEACAM8, CEP192, CEP350, CERS5, CES2, CFAP100, CFAP46, CFAP57, CFH, CFHR5, CHD1, CHD6, CHL1, CHLSN, CHML, CHST4, CIBAR2, CIMAP2, CKAP5, CLCA2, CLCA4, CLMN, CLSPN, CNKSR3, COG2, COL11A1, COL18A1, COL21A1, COL4A1, COL7A1, COL8A1, COQ2, COQ6, CORO1B, CPEB2, CPNE2, CR1, CRB2, CREBBP, CROCC, CRYBG3, CTAGE1, CTBP2, CTBS, CTDP1, CTIF, CTU2, CUBN, CUL5, CUX2, CXCR4, CYP27A1, CYP2A6, CYP3A5, CYP4F2, DACH2, DAXX, DCST1, DDX18, DEF8, DEFB118, DELE1, DENND1C, DENND2C, DENND3, DHX35, DIPK1A, DIS3, DIS3L, DMRT1, DNAH2, DNAH9, DNAI1, DNAJA3, DNMBP, DOCK1, DOCK4, DOCK5, DOCK9, DRC7, DSEL, DSTYK, DTX1, DTX2, DUSP16, DUSP2, DUSP4, DYNC1LI2, DYNC2H1, DYNC2I1, DYSF, EBLN2, EFR3B, EGR1, EHD1, EIF3A, EIF4A1, ELAVL2, ELN, ELOC, ENO3, EOMES, EPB41L2, EPHA5, EPHA7, EPHB3, EPM2AIP1, EPSTI1, EPX, ERBB3, ERICH3, ETV1, EVX2, EXO5, EXPH5, EZHIP, FAM47B, FANCA, FASN, FASTKD4, FBN2, FBXO24, FBXW7, FCSK, FERD3L, FEZF2, FFAR4, FLG, FMO2, FOXC1, FOXD4, FOXL1, FREM2, FRMPD2, FRS3, FSIP2, FZD3, GABRD, GAS2L2, GAS6, GCM2, GCNT3, GDF6, GET1-SH3BGR, GFM2, GGCT, GGT7, GGTLC1, GIMAP7, GIPC1, GJA1, GLRA2, GLT6D1, GNAI2, GNAL, GOLGA6D, GOLGA6L2, GOLGA8H, GOLGA8M, GOLGB1, GOT1, GP5, GPR132, GPR162, GPR17, GPR45, GPR78, GPRIN1, GRIA1, GRIFIN, GRIN2B, GRIN3B, GSDMA, H2BC17, H3C13, H3C4, HERC1, HIVEP1, HLA-A, HLA-B, HLA-C, HLA-DQB1, HLA-DRB1, HLA-DRB5, HMGXB3, HNMT, HNRNPCL2, HPX, HRNR, HSP90AB1, ICAM5, IDE, IFT56, IGF1R, IGF2R, IGFBP3, IGLL5, IGSF11, IKBIP, IL16, IL21R, IL33R, IL3RA, IMPG2, ING1, INTU, IQCN, IQGAP3, IRAG1, IRAK3, ITGA1, ITGA5, ITPKB, ITPR2, JCAD, JMY, KAT6B, KCNMB3, KIAA0586, KIF20B, KLB, KLHL22, KMT2C, KMT5C, KNDC1, KPRP, KRT31, KRT38, KRT5, KRTAP17-1, KRTAP29-1, L1CAM, LAIR1, LAMA5, LBP, LCE1E, LCN1, LCTL, LENG1, LETM1, LIAT1, LIG4, LIMA1, LIN7C, LINGO3, LINGO4, LINS1, LONRF2, LRFN5, LRP1B, LRP3, LRRC24, LRRC49, LRTM3, LTB4R2, LY6H, LYPD8, LYPLA1, MAGEC1, MAGEL2, MALRD1, MALT1, MAMDC2, MAN2A1, MAP1A, MAPRE1, MAVS, MCC, MCM3AP, MCOLN3, MELTF, METTL2B, MFHAS1, MFSD12, MINK1, MISP, MLH3, MLX, MN1, MORC1, MORC2, MRO, MROH9, MRPS23, MRPS30, MS4A14, MSH5, MSL2, MTHFD2, MTMR11, MUC12, MUC16, MUC19, MUC6, MUS81, MX1, MYBPC3, MYCT1, MYO15B, MYOM1, NAALADL1, NALCN, NAV3, NAXD, NBEAL2, NBPF12, NBPF9, NCAM2, NDUFA11, NDUFAF2, NECTIN3, NEIL3, NEK1, NES, NFAT5, NFKBIA, NFXL1, NINL, NKX2-4, NLRP1, NNAT, NOL11, NOL9, NOP2, NOP53, NOP56, NOXO1, NPIPA1, NPIPB5, NQO2, NRXN2, NSUN5, NUAK1, NXF1, ONECUT1, OR13G1, OR2B11, OR52A1, OR52I2, OR5AS1, OR5K2, OR5M9, PADI6, PC, PCDH1, PCDH15, PCDH17, PCDH9, PCDHB12, PCDHB8, PCDHGA1, PCDHGA8, PCLO, PCNT, PDCD6, PDE6C, PDS5A, PDZRN4, PEAR1, PEBP4, PFAS, PFKFB2, PFKL, PFKP, PGM1, PHACTR3, PHETA1, PHF20L1, PHTF1, PHTF2, PIEZO1, PIGN, PIGQ, PIK3C2A, PIK3CG, PISD, PIWIL2, PKD1, PKD1L2, PLAGL2, PLB1, PLEC, PLK5, PLPP2, PLPP5, PLS1, PLXNA1, PM20D1, PMFBP1, PNLIPRP3, PNRC1, POLE2, POLQ, POLR1G, POM121, POR, POTEC, POTEG, POTEH, POTEI, PPFIA2, PPL, PPP1R12B, PPP1R16A, PPP1R3E, PRAMEF11, PRAMEF4, PRAMEF7, PRDM8, PREX1, PRKCB, PRKCI, PRKD3, PRMT6, PRSS3, PRSS33, PRSS50, PRTG, PSIP1, PSMD10, PSMD4, PTEN, PTGFRN, PTPN6, PTPRE, PTPRF, PTPRT, PTPRZ1, QRICH2, QSER1, RAB4B, RASA2, RASGRF1, RB1CC1, RBM15, RECQL4, RELN, RGL4, RGPD3, RHAG, RIMS1, RIN2, RNASE11, RNF207, ROBO3, RP9, RPGRIP1L, RPL22L1, RPL6, RRP15, RSL1D1, RSPH14, RYR1, RYR3, SACK1E, SALL3, SAMD9, SBF1, SBK2, SCG2, SCGB3A2, SCIN, SCN1A, SCN4A, SCN5A, SCN9A, SCRN1, SDK1, SEC14L1, SEC14L2, SEC63, SEMA4A, SEMA4C, SETD2, SETD9, SF3B3, SFRP4, SFTPB, SGK1, SGSM2, SHCBP1L, SHROOM3, SLC12A2, SLC12A3, SLC1A6, SLC25A13, SLC25A21, SLC28A1, SLC2A9, SLC30A6, SLC30A8, SLC35B2, SLC36A4, SLC37A2, SLC39A4, SLC3A1, SLC41A3, SLC45A1, SLC45A3, SLC4A1, SLC5A2, SLC7A13, SLITRK1, SMAD2, SMARCAL1, SMG8, SNRPF, SOCS7, SORCS3, SORT1, SOSTDC1, SOX21, SOX8, SPATA2L, SPATA31A3, SPDEF, SPECC1L, SPHKAP, SPTA1, SRA1, SRSF1, STK36, STRAP, SULT1C3, SVIL, SYNC, SYNJ1, SYT14, SYT2, TAP1, TAPBPL, TARS3, TAS2R5, TAS2R60, TBATA, TBC1D4, TBXAS1, TCF20, TCFL5, TCIRG1, TDRD6, TENM3, TENM4, TET1, TEX15, TFF3, TGIF1, TIAM1, TLL2, TMCC2, TMEM131, TMEM144, TMEM167B, TMEM177, TMEM183A, TMEM254, TMEM63A, TMTC1, TNC, TNFRSF11A, TNKS2, TNS4, TONSL, TOX4, TPR, TPSAB1, TPX2, TRARG1, TRIM37, TRIM41, TRIM55, TRIML2, TRIO, TRRAP, TSSK2, TTBK1, TTBK2, TTC6, TTI1, TTLL4, TTN, TUBA3C, TULP4, TXNDC15, UBAP1L, UBB, UBTF, UGT2A3, ULBP2, UNC5C, UPF2, URB1, USP17L2, USP31, USP46, UVSSA, VCPIP1, VCX3B, VMP1, VNN2, VPS13D, VPS18, VRTN, VWA2, WASHC5, WDR97, WIPF1, WNK2, WRNIP1, XIRP2, XPNPEP1, YIPF7, YLPM1, ZAN, ZAR1, ZBED6, ZBTB47, ZBTB48, ZCCHC2, ZDHHC5, ZFYVE9, ZIC2, ZNF101, ZNF17, ZNF189, ZNF280D, ZNF283, ZNF326, ZNF333, ZNF337, ZNF408, ZNF415, ZNF423, ZNF442, ZNF469, ZNF554, ZNF598, ZNF611, ZNF696, ZNF721, ZNF77, ZNF800, ZNF880, ZNF91, ZNF92, ZSCAN22, ZSWIM5, ZZEF1
Column: bcd-22-0007_table_s6_suppst6.xlsx-E_Mut_Pat_4-Gene_Hugo
Caption: Table S6 contains clinical parameters and sequencing results of human DLBCL samples  Click here for additional data file

Genes (645): ABCC12, ABHD15, ABTB2, ACACB, ACIN1, ACP5, ACSBG2, ACSM2A, ACTRT2, ADAM22, ADAMTS9, ADCY10, ADORA2B, AFAP1L2, AHNAK2, ALYREF, AMIGO2, ANK3, ANKRD31, ANKRD36B, ANKRD50, ANKRD53, AP5M1, APBB1, APLF, APLP1, ARAP1, ARHGAP9, ARHGEF10, ARHGEF15, ARID1A, ARID3B, ARIH1, ARL2, ARL9, ARPP21, ATCAY, ATG9A, ATP13A5, ATP6V1B1, ATP6V1F, ATXN1, AXDND1, BCL2, BCLAF1, BCR, BNIP5, BRCA1, BRI3BP, BTG2, BTK, C10orf53, C10orf71, C11orf87, C12orf60, C16orf96, C19orf84, C2CD3, C4A, C9orf152, CACNA1G, CAD, CAMTA1, CAND1, CAPN10, CAPN9, CASP9, CASS4, CATSPER2, CCDC175, CCDC66, CCDC7, CD96, CDH7, CDK5RAP2, CDYL2, CENPF, CEP76, CFH, CHFR, CHLSN, CHRNA2, CLCN4, CLCNKB, CLSTN1, CLVS1, CNTLN, COG5, COL16A1, COL18A1, COL2A1, COL4A4, COL4A6, COL6A3, COQ6, CPAP, CPZ, CRNN, CTAGE8, CTBS, CTDP1, CTU2, CUL9, CYFIP1, CYP4F22, DACT2, DCLRE1C, DDI1, DDIT4L, DDO, DDX60L, DECR1, DGKZ, DHRS12, DHRS2, DHX35, DIDO1, DIRAS3, DLG2, DLGAP5, DLST, DMKN, DNAH11, DNAH3, DNAJB13, DPM1, DRC11L, DRICH1, DSPP, DTNB, DTX1, DUSP2, EDEM1, EFR3A, EGR1, EIF3E, EML4, EML6, ENAH, ENG, ENTPD7, ENY2, EP300, EPN1, ERICH3, ESRRG, ETV1, FAM149A, FAM76B, FAM81B, FASTKD1, FBXL16, FBXL7, FBXO11, FBXO2, FBXO22, FBXO41, FKBP10, FLG, FLNA, FNBP1L, FOXD4L1, FOXQ1, FRMPD2, FSTL4, GALNT13, GALNT8, GALNT9, GANC, GCNA, GEN1, GET1-SH3BGR, GFPT2, GFRA4, GGA2, GGCT, GLOD4, GLT6D1, GNA13, GNAS, GOLGA2, GOLGA8J, GOT1, GP2, GPAA1, GPANK1, GPATCH8, GPC3, GPLD1, GPR75, GPRIN1, GPRIN2, GPSM1, GPT, GRB14, GRIA2, GRIN3B, GRM2, GRM6, GRM7, GRP, GSTCD, GSTO1, GTF3C4, GUCY2D, GUCY2F, H1-4, H2AC7, H2BC11, H2BC12, H2BC14, H2BC9, H3C8, HBS1L, HERC1, HERPUD2, HLA-B, HMCN1, HMX2, HNRNPU, HNRNPUL1, HOMEZ, HOOK1, HPS3, HR, HSD17B8, HSPA1B, HSPH1, HTRA1, HTT, IFI27L1, IGF1R, IGFBPL1, IGFN1, IGLL5, IGSF23, IKZF5, IL13RA2, IL17RC, IL18RAP, IL4I1, INHBC, INO80D, INTS9, INTU, IQCE, ITIH6, ITPKB, JAK3, KANK1, KCNMA1, KCNN2, KCNT1, KCTD20, KDM3B, KIAA1217, KIF25, KIF2C, KIF4B, KIR2DL3, KL, KLF17, KLHL40, KMO, KMT2D, KRABD3, KRAS, KRT31, KRT6A, KRT79, KRTAP17-1, KRTAP29-1, LAMA4, LAMB1, LAMB4, LAMC3, LDB3, LGI2, LGR4, LIMCH1, LPIN3, LRGUK, LRRC49, LRRC58, LRRK1, LTB, LTK, LYSMD4, LZTS3, MAGI1, MAMDC2, MAP2K1, MAP3K10, MAPK11, MARCKS, MAST2, MAST4, MCC, MCMBP, MCMDC2, ME1, MECP2, MEI4, MEIOSIN, METTL6, MFSD2A, MIS18BP1, MISP, MKRN3, MMP12, MMP20, MOCOS, MPP7, MRGPRE, MROH2A, MROH8, MRPL27, MRPL51, MSI2, MTCL1, MTMR11, MTMR14, MUC12, MUC19, MUC22, MUC5B, MUC6, MXRA5, MYBPC2, MYH1, MYH11, MYOZ1, MZT2A, NBAS, NBPF10, NBPF11, NBPF12, NBPF6, NCAPG, NCKIPSD, NCLN, NEXN, NFIB, NFKBIA, NOD1, NPIPA5, NPIPB5, NPR2, NPR3, NPY1R, NRG2, NRIP1, NRP1, NRP2, NRXN3, NTRK1, NUP160, NUP214, NUP54, NXPE2, OGT, OPHN1, OR11H1, OR11H12, OR1I1, OR4D1, OR4D6, OR52A1, OR5B3, OR6C4, OR7E24, OR8J1, OSGIN2, OTOF, P2RY8, PABPC1, PAIP1, PALM2AKAP2, PARM1, PARP10, PARP16, PCDH1, PCDHA1, PCDHB4, PCDHB6, PCGF1, PCLO, PDE3A, PDZD2, PEG10, PEPD, PFKFB3, PGM1, PIEZO1, PIGB, PIK3CG, PILRB, PIM1, PIWIL1, PKD1L1, PLA2G12B, PLA2G4C, PLEKHG1, PLEKHM1, PLEKHO2, PLXNA1, PLXNA3, PMS2, PNLIPRP1, PNPLA8, POLR2A, POMC, PPM1J, PRDM11, PRDM2, PRG4, PRPF4, PRR14L, PRSS3, PRSS50, PRTFDC1, PSMB3, PTPN13, PTPRN2, PTPRS, PTPRZ1, PXYLP1, QPRT, R3HCC1L, RAB10, RAB11FIP4, RABL2A, RABL6, RALGPS2, RAPGEF2, RBM12, RBM22, RBM38, RBM6, RBMXL3, RC3H1, RECQL4, RFTN1, RNF32, RNF7, ROR1, RPL27A, RPL3L, RPRD1A, RPS19, RRAS2, RUFY1, RUMY4, RUNDC1, RXFP4, RYR3, SAMTOR, SCAMP4, SCGB1D1, SCN11A, SCN5A, SCN9A, SCRT2, SDK1, SEC14L1, SEL1L3, SEMA3D, SEMA4C, SEMA5A, SEMG1, SENP7, SGK1, SGMS1, SGO2, SH3BP1, SH3RF3, SH3TC1, SHOC1, SI, SIRT2, SLC13A2, SLC25A31, SLC33A2, SLC34A1, SLC35D4, SLC35G5, SLC45A4, SLC4A4, SLC6A11, SLC7A10, SLC7A13, SLCO2B1, SLCO6A1, SLITRK6, SMARCA2, SMPD3, SMPDL3B, SNED1, SNRNP35, SNX31, SNX6, SOBP, SOCS1, SOSTDC1, SP1, SPAG17, SPATA13, SPATA31F3, SPATA31G1, SPRED1, SPTA1, SPTBN1, SPTBN2, SPTBN4, SRA1, SRCAP, SRCIN1, SRPK2, SRSF3, STAP1, STARD8, STAT3, STK32B, STK35, STON2, STXBP6, SUCLG1, SYN2, SYNCRIP, SYNJ1, SYT5, TACC2, TARBP2, TASOR, TBC1D22B, TBC1D25, TBCC, TBCK, TCHH, TCL1A, TDRD3, TEKT3, TEX29, TGFB1, THEMIS, THSD7B, TIGD1, TMEM131, TMEM132B, TMEM135, TMEM150B, TMEM202, TMEM212, TMEM216, TMEM229A, TMEM25, TMEM38B, TMEM52, TMEM52B, TMEM88, TMPRSS3, TNFAIP1, TNK1, TNRC18, TOMM5, TONSL, TOX2, TP53, TRADD, TRAPPC6A, TRERF1, TRHR, TRIM25, TRIM28, TRIM72, TRIML2, TRIO, TRMT10C, TRMT9B, TRNP1, TRPC6, TRPT1, TRPV5, TTC27, TTLL4, TTN, TUBB2B, TUBGCP2, TUSC3, TXNRD1, UBAP2, UBQLN3, UMODL1, URB1, USH2A, USP1, USP40, USP53, USP8, USP9X, UTP20, VPS13A, VWDE, VWF, WASF1, WDR17, WDR45B, WDSUB1, WNK2, XRCC1, YY1AP1, ZAN, ZBTB38, ZMYM5, ZNF207, ZNF211, ZNF219, ZNF233, ZNF248, ZNF267, ZNF283, ZNF331, ZNF333, ZNF394, ZNF460, ZNF462, ZNF474, ZNF497, ZNF516, ZNF517, ZNF579, ZNF618, ZNF658, ZNF683, ZNF701, ZNF709, ZNF711, ZNF74, ZNF75D, ZNF845, ZNF93, ZNF99, ZNHIT1, ZPLD1, ZSCAN23
Column: bcd-22-0007_table_s6_suppst6.xlsx-F_Mut_Pat_6-Gene_Hugo
Caption: Table S6 contains clinical parameters and sequencing results of human DLBCL samples  Click here for additional data file

Paper: PMC9816818
